Paper: PMC8355302
Source: Rummagene, which extracts columns of genes from supplementary tables. Genes are given as human symbols even where the study used another organism, and not in the table's order.

Column: 41420_2021_592_MOESM1_ESM.docx-0-Unnamed_0
Caption: To determine MMP2, MMP3, MMP9, MMP**1**  supplement tables
Genes (5): MMP11 MMP2 MMP9 MMP3 MMP14

Column: 41420_2021_592_MOESM1_ESM.docx-1-Antibody
Caption: To determine MMP2, MMP3, MMP9, MMP**1**  supplement tables
Genes (8): MMP9 MMP3 CD34 MMP2 MMP11 MMP14 GAPDH KIT
